Paper: PMC12167792
Gene lists read by software from the paper's tables and supplementary files (Rummagene). Names were converted to human gene symbols, whatever the organism studied; row order is not kept.

Column: mmc2.xlsx-E_Interactions_by_condition-Unnamed_1
Genes (371): LIMCH1, LZTS3, PCNT, GLS, PIK3C2A, PPP6C, AGL, WASHC2C, SNAP47, WDFY1, DIAPH3, RAB2A, RACGAP1, CEP131, NCKAP5L, EIF4ENIF1, CEP85, EIF3H, DIP2A, AXIN1, CSNK1A1, SIPA1L2, ATP5MK, USP14, SCLT1, NCBP1, CPAP, MTRR, ESRRG, PALLD, MRE11, CLUH, N4BP2, SNX17, PPA1, CEP135, TIMMDC1, BRCA2, PLK1, PELP1, BAIAP2, RIPK1, MAPK1, SIPA1L1, ATIC, CENPE, TP53BP2, VPS33A, ADSS2, PGM1, IARS2, TBL2, SECISBP2, SNU13, MRPS27, SH3RF1, PDZRN3, EDF1, CLPTM1L, NCKAP1, RRP12, ARHGAP29, AMOTL1, MYCBP2, DCUN1D5, LPP, CAMSAP2, NRDC, USP9X, VDAC2, CEP164, MOV10, GPBP1, LMAN1, TRIP4, JCAD, TBC1D10B, RFC2, CEP55, EIF4E2, PPIB, CAMSAP1, ARF5, USP54, DVL2, AAAS, NFX1, KIZ, TM9SF3, CAMSAP3, GNPDA1, SMG8, KIAA1671, DDX56, PRDX2, MIS18BP1, CARS1, AURKB, H1-3, SIPA1L3, STRN, CC2D1A, IMPDH2, UCHL1, ABLIM1, ABI1, CSPP1, TAB3, AMER1, LMO7, UTP15, SACM1L, PARD3, RAB18, USP53, GGA1, MEIOC, CEP290, RC3H2, DCP1B, KIF14, TRAPPC3, IRAK1, SSX2IP, PICALM, TIMM50, PTPA, VAMP3, CCDC88C, RPGRIP1L, PGRMC2, MAP7D3, RHOG, CSNK2A2, TUBGCP3, TMEM205, OFD1, CNOT4, RPS6KB1, BCCIP, TRIP6, ARFGAP3, CAPN1, XRN1, ARHGEF18, PLEKHA5, ODF2, ATG2B, TNRC6C, FAM162A, SLC25A4, TNRC6A, CKAP2, CBL, SESTD1, TYMS, ARHGDIA, STRIP1, PDCD6IP, PROSER3, NSF, ANKRD17, ZCCHC14, SSR3, RAPGEF6, CYLD, ACTR1A, UBR4, TRIP11, RC3H1, PHLDB1, PGK1, YME1L1, CNOT2, NARS2, SLC39A14, GRK2, HEATR3, CSNK1E, COPS2, PIBF1, ZCCHC2, PDIA4, MYH10, GGA2, NEDD1, PEX1, UPF3B, POR, TRIM26, DTX3L, MCM2, TCHP, PPP1R13B, DAP3, GIGYF2, BROX, VAPA, WDCP, ALMS1, CCDC138, DIXDC1, TRAPPC8, SHMT2, LASP1, CDK2, ANKRD26, ATP5F1A, SMU1, SAAL1, TUT4, FNBP1L, SHROOM3, PDLIM7, HELZ, AGAP3, RPS12, STX7, SQSTM1, MAP4K4, CLIP1, CEP128, SEC31A, TXLNA, SRM, CCDC85C, UTP6, ATP6V1H, PRKAA1, LUZP1, MSN, ERO1A, OBI1, POLR3D, LETM1, NOC4L, SAV1, TECR, YTHDF1, NCK2, CCDC77, BAX, NDUFB5, CEP85L, BCR, GNAS, AMPD2, XPOT, R3HDM1, NEK4, PPP1R13L, MINK1, MRPS2, CGN, TOP3B, STRN4, CCDC50, IQCC, MACF1, COX6B1, TTLL4, OSBP, CEP152, KIFBP, AMOT, PPP2R5D, CLPTM1, GNA11, MDH2, SACK1H, NCLN, CSNK2B, TP53, GAK, DCAF1, KANK2, TUBGCP2, XPNPEP1, CEP192, KIF7, LATS1, TOP1, MAP2K3, SCO1, HAUS8, CCDC14, USP24, SH3RF3, LZTS2, TRIM9, TJP1, ESRRA, TMEM43, TJP2, EIF2B1, APEH, CCP110, NUP160, AP1B1, PDCD2L, CCDC102A, DCPH1, TNRC6B, MPHOSPH9, SNX27, CTNNB1, SORBS1, PPP6R1, MARF1, GYS1, APC, REEP5, ISOC1, CADM1, TAB2, KIF1B, TDRD3, SNX9, CCDC18, AARS1, ZNF598, KATNB1, RPF2, TNIP1, LARP4B, DHCR7, CNOT11, AZI2, COLGALT1, CCHCR1, SAMD4B, PHB1, FLII, GIGYF1, RAB8A, ENTR1, BUB1, SMG7, DVL3, CFAP97, TUT7, SLC7A1, CD81, SASS6, TANC1, CTTNBP2NL, TSC2, SNF8, SLMAP, DSP, CNOT1, TXLNG, BAG3, NAV1, CAPN2, IDE, PGRMC1, AGTPBP1, NCDN, NFRKB, MLXIP, CCDC88A, TNIK, OAT, GPBP1L1, XPO7, BMP2K, ATP6V1C1, TXNL1, ARRB2, PKP4

Column: mmc2.xlsx-E_Interactions_by_condition-Unnamed_2
Genes (125): TP53, CEP164, MDH2, CYLD, PFN1, BAG3, SSX2IP, SASS6, CCDC14, DSP, AXIN1, MRI1, TNRC6A, MEIOC, KIF7, NEDD1, CEP135, WDCP, KIF1B, TAB2, CGN, AAAS, SMG7, HELZ, ARRB2, CEP55, GRK2, APC, EIF4E2, TNRC6C, PGK1, TNRC6B, TXNL1, YTHDF1, TUT7, CSNK2A2, USP54, PPP1R13B, ODF2, SIPA1L3, ANKRD26, SHMT2, ARFGAP3, PPP1R13L, SH3RF1, XRN1, DCP1B, MRE11, ESRRA, TRIM9, USP9X, JCAD, ALDOA, GPBP1, COL1A2, PDLIM7, ATIC, TXLNG, SESTD1, CCDC88C, TUBGCP2, HSD17B10, SLMAP, TIMMDC1, AMOT, DVL2, MAP7D3, DAP3, CSNK1E, RPS12, ESRRG, CENPE, KIF14, CCDC138, CFAP97, MAPK1, SHROOM3, OFD1, SNU13, SACK1H, SIPA1L1, ALMS1, PIBF1, PROSER3, CPAP, CC2D1A, BAIAP2, TRIP11, NFX1, CEP192, SCO1, PHB1, CAMSAP1, PDCD2L, ABLIM1, TJP1, DVL3, ORC4, GIGYF1, CCDC102A, AGAP3, CEP85, LZTS2, ATP5F1B, ZCCHC14, RPGRIP1L, SH3RF3, DIXDC1, USP53, SECISBP2, SORBS1, ATP5F1A, KIZ, CEP131, TJP2, PALLD, ENTR1, KIAA1671, ZNF598, COX6B1, CSNK2B, ENO1, TANC1, IRAK1, GIGYF2

Column: mmc2.xlsx-E_Interactions_by_condition-Unnamed_3
Genes (119): MRE11, TANC1, BAG3, TJP2, ALMS1, TP53, NFX1, PDLIM7, CEP164, APC, AMOT, PARD3, CEP55, TNRC6B, EIF4E2, AGTPBP1, GRK2, MIF, CC2D1A, MARF1, MEIOC, GARRE1, ESRRA, TAB2, AXIN1, DVL3, CEP131, PIBF1, CEP135, CEP85, IRAK1, SHMT2, LMO7, NCKAP5L, USP54, SESTD1, AGAP1, ENTR1, CADM1, RPS6KA3, MAP7D3, ANXA5, AGAP3, AGK, SECISBP2, PGRMC1, CCDC138, CEP290, DNM2, MAPK1, SQSTM1, SSX2IP, PREX1, SIPA1L2, MRPS27, RIPK1, OAT, SIPA1L1, CENPE, PPP1R13L, CAMSAP2, CEP192, YTHDF1, RPGRIP1L, HAUS8, ZCCHC14, PROSER3, CYLD, BAIAP2, CAMSAP1, ABLIM1, GIGYF1, PGK1, ZSWIM8, TNRC6C, ZNF598, DSP, CGN, CFAP97, PGRMC2, CSNK1E, SASS6, CSTPP1, TNRC6A, KIF14, ALDOA, TXLNG, TXNL1, PHB1, SNU13, ESRRG, ANKRD26, DIP2A, SH3RF3, ARRB2, DIXDC1, KIZ, TNIK, TJP1, CCDC102A, TUBGCP2, KIAA1671, DVL2, SYTL4, SLMAP, NEDD1, ZMPSTE24, MDH2, OFD1, SIPA1L3, CCDC88C, CPAP, BCR, PALLD, CSNK2B, LZTS2, WDCP, KIF7, NEK4

Column: mmc2.xlsx-E_Interactions_by_condition-Unnamed_4
Genes (234): ARHGAP29, SNAP47, CLPTM1L, MCM2, GAK, STRIP1, RHOG, DCPH1, SLC39A14, TRIM26, ATP6V1H, STRN4, RAPGEF6, SMG8, TRAPPC3, CSNK1A1, TNIP1, IQCC, VAPA, MLXIP, COPS2, TSC2, GNPDA1, CSPP1, PDZRN3, PPA1, NCBP1, TRAPPC8, GPBP1L1, NCK2, SNX9, R3HDM1, GYS1, MSN, ANKRD17, USP24, TMEM205, AURKB, NAV1, PLEKHA5, UBR4, VAMP3, ABI1, CCDC77, RRP12, REEP5, LARP4B, RFC2, WASHC2C, ARHGDIA, CCDC88A, CKAP2, CCDC18, BAX, TM9SF3, TMEM43, NCKAP1, KANK2, SAV1, CNOT4, ACTR1A, LUZP1, PRDX2, PCNT, PPIB, GLS, TRIP6, EIF3H, EIF4ENIF1, BUB1, IARS2, ADSS2, CLIP1, APEH, PDIA4, CLPTM1, CTTNBP2NL, STRN, NCDN, CLUH, MRPS2, RACGAP1, RC3H2, LMAN1, CNOT11, AMER1, SLC7A1, POR, CNOT2, SCLT1, MAP4K4, GNA11, ERO1A, TCHP, AZI2, CEP152, SAMD4B, IMPDH2, ARF5, MYCBP2, KIFBP, PICALM, HEATR3, CDK2, GGA2, LASP1, NOC4L, H1-3, AGL, NDUFB5, CCDC50, SAAL1, VDAC2, RPF2, UTP6, PIK3C2A, CEP128, POLR3D, CAPN2, CCP110, SNX17, YME1L1, RAB2A, FAM162A, CCHCR1, BROX, ARHGEF18, TIMM50, SSR3, RPS6KB1, STX7, PPP6C, BMP2K, WDFY1, NUP160, UPF3B, IDE, UTP15, SACM1L, PGM1, NSF, CCDC85C, CNOT1, CBL, TOP3B, DHCR7, TTLL4, PPP6R1, ATG2B, MACF1, OSBP, GNAS, TBL2, PKP4, N4BP2, SEC31A, NARS2, AMPD2, USP14, CARS1, PPP2R5D, DDX56, SLC25A4, MAP2K3, AMOTL1, RAB8A, SNX27, LZTS3, TYMS, NCLN, COLGALT1, DTX3L, RAB18, MOV10, SRM, BRCA2, BCCIP, ZCCHC2, SMU1, VPS33A, FNBP1L, AARS1, PLK1, PHLDB1, TXLNA, CTNNB1, KATNB1, MPHOSPH9, XPOT, TUBGCP3, PEX1, CAPN1, TOP1, GGA1, TRIP4, DCAF1, DCUN1D5, MTRR, CEP85L, DIAPH3, TDRD3, PELP1, ATP6V1C1, FLII, MYH10, LATS1, LIMCH1, XPO7, PRKAA1, XPNPEP1, TBC1D10B, LPP, CD81, NFRKB, UCHL1, OBI1, RC3H1, AP1B1, TAB3, TECR, LETM1, TUT4, MINK1, ISOC1, NRDC, MIS18BP1, SNF8, PDCD6IP, PTPA, TP53BP2, CAMSAP3, EIF2B1, EDF1, ATP5MK

Column: mmc2.xlsx-E_Interactions_by_condition-Unnamed_5
Genes (7): PFN1, ATP5F1B, ENO1, HSD17B10, MRI1, COL1A2, ORC4

Column: mmc2.xlsx-E_Interactions_by_condition-Unnamed_6
Genes (12): DNM2, AGK, SYTL4, AGAP1, MIF, RPS6KA3, PREX1, ZMPSTE24, ANXA5, ZSWIM8, GARRE1, CSTPP1

Column: mmc2.xlsx-E_Interactions_by_condition-Unnamed_7
Genes (86): CEP192, CC2D1A, TXLNG, MEIOC, IRAK1, CGN, KIZ, DVL3, AXIN1, ZNF598, SLMAP, DSP, SHMT2, CPAP, ESRRA, KIF7, CCDC138, TUBGCP2, PROSER3, AGAP3, CCDC88C, TNRC6A, CEP135, DVL2, ANKRD26, CEP131, SIPA1L1, CYLD, CEP164, TNRC6B, ALMS1, PIBF1, CENPE, PHB1, NFX1, LZTS2, EIF4E2, PDLIM7, MDH2, WDCP, NEDD1, BAG3, SIPA1L3, GIGYF1, MRE11, ZCCHC14, TNRC6C, YTHDF1, SASS6, GRK2, BAIAP2, TP53, SECISBP2, CSNK1E, RPGRIP1L, APC, TANC1, CSNK2B, MAPK1, PALLD, ABLIM1, KIAA1671, ENTR1, ESRRG, CEP55, USP54, TJP2, CEP85, TAB2, OFD1, KIF14, CAMSAP1, TXNL1, ARRB2, SSX2IP, TJP1, CFAP97, SNU13, PPP1R13L, SH3RF3, AMOT, SESTD1, DIXDC1, MAP7D3, PGK1, CCDC102A

Column: mmc2.xlsx-E_Interactions_by_condition-Unnamed_8
Genes (117): MDH2, SHMT2, AAAS, CCDC88C, TNRC6A, TRIM9, PPP1R13B, USP9X, ZNF598, SH3RF1, AMOT, SIPA1L3, USP54, KIF7, CC2D1A, GIGYF1, GIGYF2, ANKRD26, DAP3, PROSER3, OFD1, PDLIM7, JCAD, ATIC, CGN, SMG7, ARRB2, NEDD1, HELZ, CSNK2A2, MEIOC, RPGRIP1L, KIZ, SESTD1, SLMAP, CSNK1E, CEP85, CYLD, CSNK2B, TJP2, SHROOM3, TXLNG, CCDC102A, PDCD2L, SIPA1L1, CEP192, ENTR1, PIBF1, TAB2, MAP7D3, CEP55, KIF14, ARFGAP3, CAMSAP1, TP53, DVL2, SECISBP2, TJP1, DIXDC1, DVL3, WDCP, CCDC14, GPBP1, ALMS1, COX6B1, PHB1, CENPE, TXNL1, TANC1, ZCCHC14, ATP5F1A, CFAP97, SSX2IP, ODF2, MRE11, KIF1B, ESRRA, TUT7, KIAA1671, CCDC138, PPP1R13L, DSP, PALLD, USP53, SCO1, TNRC6B, MAPK1, BAIAP2, CPAP, TNRC6C, SORBS1, YTHDF1, SNU13, EIF4E2, IRAK1, CEP131, TIMMDC1, XRN1, BAG3, AXIN1, SH3RF3, PGK1, NFX1, CEP135, DCP1B, GRK2, APC, LZTS2, TRIP11, AGAP3, SASS6, ESRRG, SACK1H, RPS12, TUBGCP2, ABLIM1, CEP164

Column: mmc2.xlsx-E_Interactions_by_condition-Unnamed_9
Genes (106): SIPA1L1, CGN, OFD1, SIPA1L2, DVL2, SNU13, ESRRG, TJP2, SIPA1L3, TXLNG, KIZ, MEIOC, SLMAP, CEP131, CFAP97, MRE11, CEP55, BAG3, CSNK1E, AGAP3, TNIK, ESRRA, PGRMC2, CCDC138, PARD3, ALMS1, YTHDF1, LMO7, KIF7, TP53, CSNK2B, SHMT2, MRPS27, KIAA1671, NFX1, NEK4, SQSTM1, EIF4E2, CEP192, NCKAP5L, DIP2A, DIXDC1, PDLIM7, SECISBP2, CEP135, CAMSAP2, SH3RF3, CENPE, SESTD1, CYLD, GIGYF1, PPP1R13L, HAUS8, ENTR1, TANC1, MDH2, CADM1, CEP164, GRK2, PGK1, TNRC6B, ZNF598, AXIN1, ANKRD26, PIBF1, DSP, BAIAP2, AMOT, PHB1, PALLD, RIPK1, CEP85, NEDD1, APC, CC2D1A, MARF1, WDCP, RPGRIP1L, TUBGCP2, CPAP, CEP290, PROSER3, AGTPBP1, CCDC102A, TNRC6C, PGRMC1, MAP7D3, DVL3, SSX2IP, TXNL1, TJP1, SASS6, CAMSAP1, OAT, TNRC6A, ABLIM1, MAPK1, ZCCHC14, KIF14, BCR, ARRB2, TAB2, LZTS2, CCDC88C, IRAK1, USP54
